Paper: PMC9917665
Source: Rummagene, which extracts columns of genes from supplementary tables. Genes are given as human symbols even where the study used another organism, and not in the table's order.

Column: ijms-24-02856.nxml--Transporter
Genes (12): SLC22A7, SLC22A6, ABCC4, SLC22A4, SLC47A1, SLC22A5, ABCG2, SLC22A8, SLC22A2, ABCB1, ABCC2, SLCO4A1
